Paper: PMC9194862
Gene lists read by software from the paper's tables and supplementary files (Rummagene). Names were converted to human gene symbols, whatever the organism studied; row order is not kept.

Column: Table2.XLSX-TS_46XX_MethylCapture-gene_overlap_GeneID
Caption: Click here for additional data file
Genes (221): SMARCD3 IDO2 PMEPA1 PLCD3 IGF2BP1 MAGI1 HOXB3 HSPA12B ATP8B3 RNF111 NAV1 ELL3 ACKR3 RGS12 NAA50 ACOT7 ATP5MC2 SEMA6B EIF4E LHX6 DUSP15 SPTLC2 ANKRD13B SHANK2 CELSR3 HOXA3 LCMT2 ENPP2 ADARB2 MECOM IFNL4 BTBD19 LRRN4CL EBF1 KIAA1217 LEFTY2 CACNA1A GLI4 EPB41L3 WDTC1 VAMP5 MELTF APCDD1L DVL3 HDAC4 ZNF497 EXD3 PFN3 GAREM2 TMCC3 PIEZO2 TBC1D2B BTBD6 CLPSL1 ASPNAT PCDHGA2 TEX26 EPHA8 SOX18 VENTX LRP10 TSNARE1 RWDD2B DCDC2C LRFN1 RFX2 MYT1L SH3PXD2A ZFYVE28 AGAP2 RAD51B TMEM121 AIRE BRD9 VIPR2 PTBP1 ADAP1 STRADA FBXL5 BAG2 GRK2 MVB12B SEMA6C CEP250 H3C6 NFIX SPATS2 EIF2AK4 OXCT1 NAPSA EFCAB12 CROCC ZPBP2 FERMT2 C17orf75 SYTL1 ZNF292 TYW2 CYB5D1 CAPN2 MED16 ZZEF1 LZTS3 SLX1A MDGA1 ZNF783 HS3ST3B1 HOMER2 IRAG1 SEPTIN11 ANKRD2 ACY3 DTX1 POMC HOXC4 SRC NHERF2 KCNK7 ASIC1 PRRT4 KCNH3 TRIM5 ZFHX3 ZBTB46 DNAAF3 AGAP1 PER3 MYORG IAH1 FGF7 TBC1D1 TPM1 NR1H2 BRD7 NLRP6 NLRP1 SLC7A2 ANKRD54 PRRT3 TPM2 DDO KCNN4 GNA12 H2BC14 SRGN SLC25A1 MLIP AGAP3 KIAA1671 PIGC LINGO3 CCDC8 STOX2 HOXB6 SPTBN2 PRR15 CHFR ZNF135 NLGN1 FOXI2 PHACTR1 CLUH FGF17 TINAGL1 SLC5A2 SULT4A1 GCSAML PCDH9 IRAK3 PTPN2 LEFTY1 FAM171A2 MPRIP CPLX1 ERICH1 LOC124902392 CASP8 SEC31B PITPNC1 ZFTA SPEG NR1H3 ABHD17A ANTXR2 PPM1G LRRK1 ATOX1 GRM2 RECQL5 F12 RHOD RUNX2 TRAPPC9 FAM217A SHROOM1 GLTPD2 ANKRD33B MPL PLPPR3 ZNF521 UHRF1 CPLANE1 POLR1C TACC2 TENM2 SLC25A29 TNNI3 MAGI2 CHRNE PTPRN2 FAM110D CPT1B KIAA1614 TTC22 PODXL2 HIC1 RGPD8 RPTOR SPACA1 CRYL1 CDHR1

Column: Table2.XLSX-TS_46XX_MethylCapture-gene_overlap_gene_name
Caption: Click here for additional data file
Genes (220): DVL3 TBC1D1 GRK2 PER3 BRD7 BRD9 ASIC1 SEC31B MAGI2 CCDC8 PODXL2 CHRNE GNA12 TPM1 RHOD ANKRD33B SMARCD3 HOXB3 MPRIP IDO2 FAM217A ATP8B3 SLC7A2 SH3PXD2A DDO H3C6 EPB41L3 FAM110D DTX1 SPATS2 EPHA8 SRGN RECQL5 UHRF1 ZNF521 ELL3 NLRP1 LRP10 PCDH9 STRADA PLPPR3 PIEZO2 ADARB2 SYTL1 CPLX1 RGPD8 LHX6 TINAGL1 ASPNAT NR1H2 MYT1L TMEM121 LEFTY2 PIGC PFN3 PRRT4 MECOM SEMA6C ZNF292 SPTBN2 CELSR3 SOX18 GAREM2 MYORG PTPRN2 CLPSL1 FAM171A2 HIC1 STOX2 WDTC1 MVB12B SLC5A2 PRR15 HOXC4 C17orf75 RPTOR NR1H3 ZPBP2 AGAP2 HOXB6 DNAAF3 NAPSA AGAP3 EIF4E ACY3 PCDHGA2 LZTS3 VIPR2 F12 FGF17 VAMP5 IGF2BP1 CAPN2 SEMA6B FOXI2 PLCD3 PHACTR1 CPLANE1 ZFTA RNF111 ACOT7 SPACA1 TEX26 FBXL5 HSPA12B SPEG CROCC BTBD19 IAH1 IFNL4 KCNN4 MPL HS3ST3B1 IRAG1 NFIX TRIM5 PITPNC1 SLX1A MELTF LRRK1 EFCAB12 ADAP1 ZZEF1 CDHR1 LCMT2 NLRP6 LRRN4CL CACNA1A RGS12 RAD51B EIF2AK4 PRRT3 MLIP SRC LRFN1 BTBD6 DUSP15 DCDC2C ZNF783 ZFYVE28 AGAP1 KIAA1217 VENTX CPT1B SULT4A1 KCNH3 CRYL1 CASP8 HOMER2 NLGN1 RFX2 MED16 SPTLC2 GCSAML ENPP2 FERMT2 GRM2 PTPN2 TBC1D2B PMEPA1 TACC2 KIAA1671 SHANK2 H2BC14 HDAC4 HOXA3 APCDD1L CEP250 ABHD17A SEPTIN11 LEFTY1 SHROOM1 LINGO3 GLTPD2 KCNK7 CHFR TTC22 PPM1G IRAK3 KIAA1614 TNNI3 NHERF2 ANKRD54 SLC25A29 TRAPPC9 POLR1C TMCC3 TENM2 ACKR3 PTBP1 RWDD2B AIRE TYW2 POMC NAA50 ANKRD13B ERICH1 OXCT1 ATOX1 NAV1 RUNX2 MAGI1 CLUH ZBTB46 CYB5D1 ATP5MC2 SLC25A1 ANTXR2 ZNF135 MDGA1 TSNARE1 BAG2 GLI4 ANKRD2 EXD3 EBF1 ZFHX3 FGF7 ZNF497 TPM2

Column: Table2.XLSX-TS_46XX_MethylCapture-promoter_GeneID
Caption: Click here for additional data file
Genes (126): ZFYVE28 UHRF2 AFF4 H3C6 TEX26 SLX1A GRM2 MLIP CHCHD5 DLEU7 PLPPR3 FILIP1 NANP MDGA1 MAPDA GCFC2 PLCD3 PRSS50 CYB5D1 LRRC73 DNAAF3 TBC1D15 ACKR3 RAMAC TSNARE1 LIMD2 TBC1D2B XPNPEP1 IRAG1 ENPP2 TNNI3 FGF7 MPL EVPL DUSP15 TM2D3 TPM1 OR2C3 H2AC14 BRD9 MIS18BP1 KCNN4 C17orf75 MPDU1 STMN1 NR1H2 DMTN FBXL5 NUP58 VENTX BRF1 SDHAF1 CHFR ZPBP2 TOLLIP RNF111 NEK9 PDSS2 PLD6 ACY3 G3BP1 NUCLEOLIN NLGN1 NXNL2 SLC35B3 PLBD1 KCTD12 ZNF112 EFNA1 SHANK2 PFN3 EPB41L3 KLF3 ZNF513 SMARCD3 NXPH2 TYW2 GNA12 CLUH SHROOM1 LRP10 BTBD19 HOXB6 EBF1 ZZEF1 IAH1 RECQL5 SLC5A2 ECHDC3 SLC25A29 ERICH1 SPIDR HOXA4 PYCR2 SRC RPL28 CKS2 EFCAB12 EIF2AK4 BAHCC1 EIF3L ELL3 ZNF292 POU3F1 SYTL1 CLPSL1 TCEA2 HOXC4 SPTLC2 EIF4E EIF2B3 ATP5MC2 TRIM5 GCSAML CYP7B1 SLC5A3 PCBP1 GAREM2 RALA GDF5 NAA50 C17orf107 CASP8 CPT1B NHERF2 RAB8A

Column: Table2.XLSX-TS_46XX_MethylCapture-promoter_gene_name
Caption: Click here for additional data file
Genes (125): SPIDR NANP BTBD19 STMN1 NXNL2 KLF3 PLPPR3 HOXA4 ZNF513 SRC ZNF112 CHCHD5 CYP7B1 TYW2 ELL3 SLX1A PLCD3 RALA NHERF2 ZFYVE28 GAREM2 CLUH TNNI3 LRRC73 KCNN4 RAMAC PYCR2 CYB5D1 VENTX ATP5MC2 H2AC14 EIF2AK4 DMTN PCBP1 LIMD2 ZZEF1 MIS18BP1 CKS2 TM2D3 EBF1 MPDU1 PLBD1 RPL28 IAH1 ACKR3 PRSS50 RECQL5 SHROOM1 DLEU7 DUSP15 FBXL5 TOLLIP NEK9 TSNARE1 UHRF2 BRF1 SDHAF1 NR1H2 SPTLC2 NLGN1 GDF5 EIF4E EIF2B3 LRP10 ZNF292 TPM1 NAA50 OR2C3 XPNPEP1 NUCLEOLIN GNA12 GCFC2 FILIP1 BAHCC1 EVPL ENPP2 TBC1D2B EIF3L GRM2 PLD6 CPT1B KCTD12 ERICH1 RAB8A ZPBP2 CLPSL1 NXPH2 DNAAF3 MDGA1 GCSAML SLC5A2 SMARCD3 POU3F1 G3BP1 TCEA2 SLC25A29 PFN3 SHANK2 NUP58 IRAG1 RNF111 EFCAB12 EPB41L3 ECHDC3 FGF7 TEX26 H3C6 SYTL1 C17orf75 BRD9 ACY3 C17orf107 SLC5A3 TBC1D15 MAPDA SLC35B3 CHFR MPL HOXB6 PDSS2 HOXC4 EFNA1 AFF4 TRIM5 MLIP

Column: Table1.XLSX-TS_BAV_MethylCapture-gene_overlap_GeneID; Table1.XLSX-TS_BAV_MethylCapture-gene_overlap_gene_name
Caption: Click here for additional data file
Genes (37): SLC9D1 TGFB1I1 GDF7 NR1H2 ATP11A SNRPN ZNF786 CCKBR CSNK1E ADARB2 MPRIP NAPSA MYT1L PTPRN2 MOV10L1 RGPD8 MYRF SCARA5 CLPSL1 CLDN10 DUSP22 IL17C MRPS22 GNAS CHL1 TAF4 SH3RF3 GABRD ZSCAN1 LRRN2 SLC5A2 CHST1 SDK1 PER3 SPESP1 ENDOV ANKRD2
